Paper: PMC13238414
Source: Rummagene, which extracts columns of genes from supplementary tables. Genes are given as human symbols even where the study used another organism, and not in the table's order.

Column: BAB-73-1137-s002.xlsx-Table_S4-Unnamed_1
Genes (1077): TRAM1, CPSF6, EHHADH, VGLL3, TMEM14A, ENTPD1, HELQ, GIGYF1, ITPKA, FBXL17, GPSM2, ZNF780B, SLK, PHOX2B, SMARCA5, GOLIM4, EDEM3, CLIC5, DST, ADAM22, LRCH1, SPATA46, TMEM167B, ADTRP, SRGAP3, CABP4, AADACL3, PFN4, CELF1, TGFB3, FAM13A, LINGO2, HSPA14, BBX, TBC1D32, PARD3, SLC35F6, TRPA1, ENPP4, MYF5, IGF2BP3, STIM1, DYNC1LI2, TSPOAP1, FAM91A1, GRM8, TMEFF2, PAPOLB, CASQ1, FAM111B, ZNF660, ABHD3, USP46, DPP10, POC1B, PMEPA1, RSPO3, C2orf69, SCGB2A2, PIF1, BUB3, XPO4, SRSF1, ARF1, NAXD, ZNF24, SPATA17, TOB1, QSER1, IDH3A, SLC44A1, UBE2O, BID, RRN3, GPR135, LEF1, AP4S1, ADAMTSL3, PRAMEF1, CACNA1B, BNIP2, SLC1A2, FAM114A2, SGIP1, PRDM5, ZNF706, PREX2, ARHGAP36, LGI1, CLCN4, IFT70A, MTRFR, PLA2R1, MTCL3, SH3BGRL, CREM, COX19, LMTK3, TRDMT1, CCDC83, PARD3B, KSR2, NALF1, TTK, PKHD1L1, MLXIP, MINDY2, ARID1A, CD40LG, RAP2B, PALM2AKAP2, GCM1, TAOK2, RYBP, CLIC4, TGFBR1, OLFML2A, UTS2B, TTC23L, EYA1, IYD, CEP15, ZFP1, DAO, EEIG2, FRMD5, PAK3, LDLRAD2, WNK1, ASB4, USP13, QRICH1, CHRNA6, CTSC, CTCFL, ELFN1, SLC6A15, HPX, IL7R, USP2, GRIP1, APOD, SLC25A26, MBNL3, ACAT2, CCNYL1, CAPRIN1, RBM41, CHIC1, TNRC6C, FIGN, CD109, IL5RA, RPS29, RAB27B, SNED1, FCRL1, LSAMP, EMX2, LAPTM4A, CDKN1C, MVB12B, NFIB, NUDT9, PPM1E, SIK1, ERBIN, DCTN4, DNAJC13, COL5A2, CUX1, CNOT6L, IMPG2, KHDRBS2, ZFY, SIGLEC6, LRIT3, NTS, NPR3, FAM227A, SRF, XYLT1, HOXD8, CMPK2, UBXN4, SIGLEC9, TNRC6B, TENT2, RIMOC1, SPOPL, FADS1, ZNF236, MMP16, SPIN1, ICE1, AFF1, CNBD2, TMED7-TICAM2, LANCL2, PRDM16, INO80D, FRYL, RAB33B, ADAT2, CEP126, GPR63, HOXD13, MBNL2, CPSF2, SLC5A12, UBR5, BAZ2A, VANGL2, SLC4A4, ZNF652, IDI2, RGL1, PHKA1, IL24, TNPO1, RAB3B, HOOK3, ADSS2, SCN3A, ZDHHC21, TRA2B, PIK3C2A, ZFYVE16, ACTR3, NRXN1, ZDHHC12, ASAP2, SETBP1, GPR137C, ZNF680, OGN, TMEM129, KCNK9, DCLRE1C, QKI, ATL2, ZFP82, HAS2, LDB2, TRRAP, CLN8, RETNLB, LIN28B, CHN2, OPHN1, LMCD1, MBNL1, TCF4, CLCNKB, BACH2, LRRK2, ZNF716, IGDCC4, CHML, TECRL, CNOT4, LRTM1, CCSER2, KLF3, PTPRO, MAN1A1, ABRA, PHLDB1, RLIG1, ZNF268, PRKD1, ERBB4, YY1, RAD51AP1, STK32B, RNF169, GEN1, TMEM200A, PAX9, HRH1, PRKAR2B, PYGO1, CXXC4, MAPK1IP1L, LSM11, VIRMA, CNOT7, BTG2, RAB2A, IPMK, CBLB, LANCL3, CLMN, SBK1, QTRT2, TP53INP1, VMP1, ARID4A, EIF4H, ZYG11B, DGKH, SBNO1, RAPGEF2, PAX3, CRX, CLEC12B, N4BP2, MSI2, TRMT9B, KHDRBS1, TTC21B, ZNF480, ALS2, TMEM117, STK40, RECK, TTC33, GJA9, ERG, KLF6, GLUL, RORB, AGBL4, FAM135B, ZCCHC24, KRABD2, BMP8A, COL4A4, ZNF148, MEGF10, PTGR3, MRGPRF, MRPL34, AOPEP, ARRB1, RCL1, SLC19A3, ZNF713, SPART, KLF9, SPRY1, LENG9, FNBP1L, TMEM39B, HTR5A, SMURF2, TMEM52B, KCNJ13, RFPL4B, RBMS3, FZD5, TMX1, CCAR1, AKR1C3, CCDC152, EIF2AK2, PDCD2, ATRNL1, FLG2, PCNX1, HEPHL1, PRKAR1A, GCNA, BAMBI, SATB2, NIBAN1, PURA, PHLDB2, CLCNKA, CMC4, ALPK3, SLC6A6, SOX12, SLC35D1, DOCK9, GFAP, PRDM9, TLE5, SH3PXD2A, KLHL4, PSMA1, RDX, CLDN22, C6orf120, TBXT, SSPN, OR11A1, CD300E, SOX9, XPNPEP3, HLTF, BBS2, ANGPT2, ADO, CA3, PDE12, NUFIP2, FBXL3, LYZL4, U2SURP, CNKSR2, TNC, PLK5, ITGBL1, SULF1, ADGRL1, POU3F2, NFIA, NRCAM, GNG4, XYLB, POGZ, LCP2, TLCD2, FASTKD2, SPTLC3, VIP, FN1, TPBG, HIPK2, CCR8, BLTP3B, PRUNE1, ST6GALNAC3, WNT9B, CYP26B1, SPAG11B, ADAM33, TSHZ1, SLC22A15, MBD2, AGTPBP1, GLRA2, MME, PIKFYVE, USP48, HAPSTR1, ASB15, SPARCL1, NPRL2, HPS4, ARL17A, GPR161, CAMK1D, C1orf105, GABRB1, FGF13, ZKSCAN3, CLDN10, SWAP70, PRELP, MBD6, CAMK4, SV2C, PRH2, SYNJ2, GSTCD, ADRA1A, CLDN12, EYA4, ZNF816-ZNF321P, HINT3, MKNK2, ITCH, TLR4, IGSF6, SKA3, ABCG8, PARP11, MTERF1, MCTS1, PRAMEF13, DDX18, PDE11A, ZNF117, CCDC80, TPPP3, SORCS3, TULP4, NTNG1, FRMD6, CLTC, CYB5B, NIPBL, ZNF521, SOX14, NCAPG, C1orf146, SPMIP4, CHRDL1, BMPR1B, PTEN, CHST6, MMP2, GFPT2, SPTLC2, ARPC1A, PITX1, CCDC102B, MERTK, LRP2BP, TRAPPC8, CNOT2, SYK, SPAG17, GART, CCDC141, FGF2, ZNF711, CREB1, RSBN1L, IL17RE, PAG1, SGCD, GTPBP4, TRUB1, SNTG1, PIGZ, STOX2, P3R3URF-PIK3R3, CCR5, ACADSB, DLG2, ANGPTL1, AQP9, EIF4G3, MINK1, GARIN2, CDK14, OPTN, KCNA1, ZC3H12C, ZNF704, HINT1, UTRN, PKN2, DNM1L, TMED5, NAV1, CD36, MMAA, HAPLN1, IGFBP5, LSM6, PAN3, FAM43A, ABCA5, FAIM, BCL6, RSL24D1, TIMM21, TMEM242, AMN1, HEATR5A, IL16, USH2A, STK3, LCORL, ITPR1, TIAL1, SHROOM3, POGK, MIER1, AJAP1, BHMT2, SERTAD2, ACAN, IFT56, THRB, CFLAR, REL, CENPL, CHEK1, EIF4B, FRMD4B, WDR17, KCTD1, IGF1R, PDZD8, UBE2H, SULT4A1, ITGA1, GLIPR1, SLC6A16, USP6NL, RAB3C, CCND1, CTDSPL2, HLA-DRB5, ONECUT2, FERRY3, CALCRL, PSMD5, CDH2, FRY, ACACB, VTI1A, CNOT8, UBE3C, CDH11, HECW2, PLEKHG7, TM9SF3, INAFM2, YTHDF2, WWTR1, TOR3A, USP25, TMEM40, ADGRL3, NFIC, TRMT10A, CD9, SEMA3D, ZNF765, ILDR2, TMEM47, SIRT5, FER, ARK2N, FZD10, HOXA13, NHLH2, RHOJ, CALD1, MYOCD, ALDH1A1, MICOS10, MRC1, MAP4K4, THAP6, TMEM59, LRRC8D, THEMIS, GAD2, TPRG1L, PRP4K, YTHDC2, PHIP, TARP, A1CF, BRCC3, VPS13C, ASH2L, SEC62, ERC2, KIAA0825, ZBTB4, NR4A2, CEP19, METAP2, USP8, SECISBP2L, ZNF385C, TRAPPC3, ZC2HC1A, RFX3, ADGRL2, LRRC4, MMP20, UBE2QL1, PHF3, SLC22A17, COL19A1, RND3, ABCA9, SAMD9, CDK15, MYCBP, ZNF37A, ALCAM, NEUROD6, OTULINL, LSM14A, MLH3, FAM181A, NRXN3, DUSP4, FNIP2, M1AP, TMEM132B, NDFIP2, PLXNA4, UBE3D, GFRA1, AHDC1, FGFR1OP2, GLIPR1L2, KLHL5, SPTBN1, CREBRF, SASH1, BTLA, NAPG, RBM3, POGLUT1, PTGDR, FUBP3, IPO5, DLK1, RNF217, VTA1, PLXDC1, SH3GLB1, HSF2, ZDHHC17, SCN7A, PEX5L, SUMF2, KDM2A, RABGAP1, SH2D1A, TRIM33, TRAM1L1, RGS13, TUBB1, NTRK2, CDK13, PLXDC2, THSD7A, CERS6, RASSF8, SPC24, DEDD, BLZF1, KICS2, ZIK1, TUT7, PGRMC1, CADM2, SOS2, CDH12, ATP8B3, PAK2, BICC1, PIK3R3, MAP3K2, PIK3C2G, STEAP2, ST18, HSD11B2, SOX6, ERLIN2, PPARGC1A, RELCH, DUS2, TMEM212, PDPN, DCUN1D2, RBM22, TRMT2A, HHLA1, ELMOD2, AGO1, EMB, EOLA1, PAX8, GAPT, HDX, RSPRY1, C1QTNF7, SLC35E4, STXBP5, GCLM, KLHL18, CAPSL, ZBTB41, MAP2, RAP1A, SH3PXD2B, SPINK6, SEMA5A, PLEKHA5, LRCH4, RAB39B, BTG1, LPP, PHLPP1, PPP2R5E, TBC1D4, PTPRT, SLC10A7, GRM5, SOST, CAMTA1, FAM167A, ACOT13, MOB1A, EFR3A, NAA50, CIMIP6, EIF4A1, RBM15B, TTC9, CCDC125, NUDT19, FEM1C, RPAIN, ME2, FUT9, GTF2H5, TMEM135, TANC1, LYRM1, TBX3, PTGER3, AKR1C2, NXPH1, DCK, CDK19, PRUNE2, FAM216B, DIO2, TRIM2, PIK3CA, ESRP2, CDC25A, ZNF611, ENPP1, DCBLD2, UQCRB, GPR4, ZNF773, DPF1, C15orf40, ABRACL, CCDC178, MGST1, NLK, SLC24A2, CAVIN2, CNTD1, CALHM5, MXI1, CEP350, AK7, SESN3, MTERF3, FGF4, FOXA1, TAF5, GTPBP10, ANO5, ERMN, GEMIN2, HMBOX1, NUDT15, BEND6, SUCNR1, SYT11, RUNX2, JPT2, LVRN, DNAJC24, PHKA2, MTM1, CIT, PAX1, MSRB3, HGF, SDK1, FHL5, OOSP2, PRKG1, ITGA2, FANCF, NPNT, LRRC17, METTL8, KLHL24, ZNF827, FGF12, NDUFA12, LIN7A, RIMS3, RBKS, RFX7, TCTN1, ING3, SETD9, PDE5A, GPR179, KIAA0408, FOXN3, SOCS2, SLC5A3, SINHCAF, ZNF468, ZNF257, ROBO2, AIG1, UFSP2, AHR, POLH, LTBP2, FGF9, CNTNAP2, LCOR, ELOVL4, STAT1, PPFIA2, PHF14, BICD2, VTCN1, GRHL2, GLCCI1, PKD2, DDX3X, UBE2D1, HELZ, MGAT4A, DIS3, NCALD, LARP1, ZFP90, BRWD3, ERICH1, FLRT2, PMFBP1, MASP1, MAPRE2, GOPC, PLEKHH2, CDC14A, FOXP2, KCNRG, DUSP7, RASGRP1, FOXD2, ATXN1, DNAJC6, ELAC2, KLB, PRAMEF14, DYNC2I1, GNG12, DISC1, ANAPC15, TMEM220, PCDHB9, FMR1NB, PPARA, AKAP13, POGLUT3, SHC4, SS18, ANKRD55, MAU2, TRIP12, IRF2BP2, POU4F1, ABHD11, OCM, METTL9, RIMKLA, ELAVL3, UQCRFS1, USP51, GLRX, FAHD1, NCR3LG1, FXR1, TFDP1, SAA2, P2RY14, ZNF426, PHAF1, CLEC2D, MEF2D, IL12RB2, TASOR2, TP63, STK38, GJA1, RNF4, EDN1, RPS27A, SHISA4, NOS1, AREG, TRDN, EXOC4, FMR1, AUTS2, TRMT11, MLLT11, HRH4, MBL2, SMR3A, ZNF518B, NR2F6, PTPN2, FOXJ3, PRTG, RANGRF, NR5A2, ZNF326, CBR4, AKAP12, DMAC1, MKX, PCDH10, MRTFB, EP300, MAP7, KRT10, CILK1, ATRX, LTV1, NEGR1, ZNF250, TNRC6A, MIB1, BMPR1A, TCAF1, EIF4EBP2, HPGD, SLC39A8, ELP4, SLC26A4, GNL3, PICALM, CSMD2, CFL1, PHACTR2, FNDC5, SPTAN1, IKZF3, ZCCHC14, ATG2B, DTNA, HMGN2, NAP1L1, SSR1, PRRT1, MAFG, CWC27, SPRTN, MRPS5, PITPNM3, AGPAT3, RAB22A, NEXMIF, MTAP, AGO2, MYH10, LRRFIP2, RASA2, MYO6, EIF2A, PCBP2, ABO, KCNC4, CD8A, BRD8, ADGRF5, PRDM10, HYDIN, COCH, TMEM243, RGS7BP, DOCK5, NUP58, ITSN2, SP100, DHX40, SEMA6A, PHF20L1, MYEF2, NAIF1, P2RY1, MITF, SLC35B4, HRNR, CNTN1, KCNK1, KCNMB4
